Paper: PMC10870646
Gene lists read by software from the paper's tables and supplementary files (Rummagene). Names were converted to human gene symbols, whatever the organism studied; row order is not kept.

Column: fneur-14-1315813.nxml-Table_1-Lawton_classification
Genes (5): PRB3 C6orf47 CLIC1 BAG6 GPANK1
